Gene lists read by software from the paper's tables and supplementary files (Rummagene). Names were converted to human gene symbols, whatever the organism studied; row order is not kept.

Genes (29): CCDC80 CD34 CDH13 CFDP1 COL1A1 COL4A2 DDR2 DLC1 EFNA5 EMILIN1 EPHA2 FES FMOD FOXF2 GNAS ISLR ITGBL1 LPP LRRC17 MGP MYH9 PCDHA1 PCDHB15 PCDHGA2 PCDHGA4 SH3PXD2B SORBS3 SRCIN1 TGFB3
Column: cells-14-00627.nxml-Table_2-Genes

Paper: PMC12071994
